Paper: PMC10654696
Source: Rummagene, which extracts columns of genes from supplementary tables. Genes are given as human symbols even where the study used another organism, and not in the table's order.

Column: 41389_2023_Article_496.nxml--Upstream_regulator
Caption: identify NF-κB signatures in PTC, we analyzed the differential expression of a set of **3**  List of the 50 more significantly deregulated genes from the set of 363 validated NF-κB target genes in RAS-mutated PTCs compared to healthy thyroid tissuesTFF3APODCCND1ABCC6BCL2L11CD44PDGFBADORA1SCNN1ACCND2SOX9NQO1CCL19PTX3SNAI1ENGDNASE1L2KCNK5CD80HGFBAXCSF2CD40LGNUAK2PRDM1NOS1IGFBP2ST8SIA1APOBEC2LBPPTGDSCTSBKISS1IL12AKCNN2CD3GBIRC3HSD11B2NPY1RGRIN1BMP4CD69KRT15TNFSF13BCYP19A1UPP1NCAM1THBS2BMP2TNFSF15
Genes (13): IL13, IL1A, IL1B, IL6, IRF6, REL, TLR3, TLR4, TNF, TNFRSF13B, TNFRSF14, TNFRSF1B, TNFSF14

Column: 41389_2023_Article_496.nxml--Symbol
Genes (50): ABCC6, ADORA1, APOBEC2, APOD, BAX, BCL2L11, BIRC3, BMP2, BMP4, CCL19, CCND1, CCND2, CD3G, CD40LG, CD44, CD69, CD80, CSF2, CTSB, CYP19A1, DNASE1L2, ENG, GRIN1, HGF, HSD11B2, IGFBP2, IL12A, KCNK5, KCNN2, KISS1, KRT15, LBP, NCAM1, NOS1, NPY1R, NQO1, NUAK2, PDGFB, PRDM1, PTGDS, PTX3, SCNN1A, SNAI1, SOX9, ST8SIA1, TFF3, THBS2, TNFSF13B, TNFSF15, UPP1

Column: 41389_2023_496_MOESM2_ESM.xls-Table_S1-Unnamed_1
Caption: analyzed the differential expression of a set of 363 validated NF-κB target genes (Table **S1**)  Supplemental table 1
Genes (358): ABCA1, ABCB1, ABCB4, ABCC6, ABCG5, ABCG8, ADH1A, ADORA1, ADORA2A, ADRA2B, AFP, AGER, AGT, AICDA, ALOX12, ALOX5, AMACR, AMH, ANGPT1, APOBEC2, APOC3, APOD, APOE, AQP4, AR, ARFRP1, ART1, ASPH, ASS1, ATOX1, ATP1A2, B2M, BACE1, BAX, BCL2, BCL2A1, BCL2L1, BCL2L11, BCL3, BDKRB1, BDNF, BIRC2, BIRC3, BLNK, BMI1, BMP2, BMP4, BNIP3, BRCA2, BTK, C1QTNF3, C3, C4BPA, CALCB, CASP4, CCL1, CCL11, CCL15, CCL17, CCL19, CCL2, CCL20, CCL22, CCL23, CCL3, CCL4, CCL5, CCND1, CCND2, CCR5, CCR7, CD209, CD274, CD3G, CD40, CD40LG, CD44, CD48, CD69, CD74, CD80, CD83, CDK6, CDX1, CEBPD, CFB, CFLAR, CHI3L1, CIDEA, COL1A2, CR2, CREB3, CRP, CSF1, CSF2, CSF3, CTSB, CTSL, CX3CL1, CXCL1, CXCL10, CXCL2, CXCL3, CXCL5, CXCL6, CXCL8, CXCL9, CXCR5, CYP19A1, CYP27B1, CYP7B1, DIO2, DMP1, DNASE1L2, DUSP1, E2F3, EBI3, EDN1, EFNA1, EGFR, ELF3, ENG, EPHA1, EPO, ERBB2, ERVW-1, F3, F8, FABP6, FAS, FASLG, FGF8, FN1, FSTL3, FTH1, G6PC1, GADD45B, GALR1, GATA3, GBP1, GCLC, GCLM, GNAI2, GNRH2, GRIN1, GRIN2A, GRM2, GSTP1, GZMB, HAMP, HAS1, HBE1, HBZ, HGF, HIF1A, HMGN1, HMOX1, HOXA9, HSD11B2, HSP90AA1, ICAM1, IER3, IFNB1, IFNG, IGFBP2, IL10, IL11, IL12A, IL12B, IL13, IL15, IL15RA, IL17A, IL1A, IL1B, IL1RN, IL2, IL23A, IL27, IL2RA, IL32, IL6, IL9, INHBA, IRF1, IRF2, IRF4, IRF7, JUNB, KCNK5, KCNN2, KDM6B, KISS1, KITLG, KLK3, KRT15, KRT3, KRT5, KRT6B, LAMB2, LBP, LCN2, LEF1, LGALS3, LIPG, LTA, LTB, LYZ, MADCAM1, MBP, MDK, MMP1, MMP3, MMP9, MTHFR, MUC2, MYB, MYC, MYLK, MYOZ1, NAIP, NCAM1, NFKB1, NFKB2, NFKBIA, NFKBIE, NFKBIZ, NGF, NLRP2, NOD2, NOS1, NOS2, NOX1, NPY1R, NQO1, NR4A2, NRG1, NUAK2, OLR1, OPN1SW, OPRD1, OPRM1, ORM1, OXTR, PAFAH2, PAX8, PDGFB, PDYN, PENK, PGK1, PGR, PI3, PIGF, PIK3AP1, PIK3CA, PIM1, PLA2G4C, PLAU, PLCD1, PLK3, POMC, PPARGC1B, PPP5C, PRDM1, PRF1, PRKACA, PRKCD, PRL, PSMA2, PSMB9, PSME1, PSME2, PTAFR, PTEN, PTGDS, PTGS2, PTHLH, PTPN1, PTPN13, PTS, PTX3, PYCARD, RACK1, RAG1, RAG2, RBBP4, REL, RELB, S100A4, S100A6, SAA1, SAA2, SAT1, SCNN1A, SDC4, SELE, SELENOS, SELP, SENP2, SERPINA1, SERPINA2, SERPINA3, SERPINB1, SERPINE1, SERPINE2, SH3BGRL, SH3BGRL3, SKP2, SLC11A2, SLC16A1, SLC2A5, SLC6A6, SNAI1, SOD1, SOD2, SOX9, SP7, SPI1, SPP1, ST6GAL1, ST8SIA1, STAT5A, TACR1, TAP1, TAPBP, TERT, TFEC, TFF3, TFPI2, TGM1, TGM2, THBS1, THBS2, TICAM1, TNC, TNF, TNFAIP3, TNFRSF9, TNFSF10, TNFSF13B, TNFSF15, TNIP1, TNIP3, TP53, TPMT, TRAF1, TRAF2, TWIST1, UPK1B, UPP1, VCAM1, VEGFC, VIM, WNT10B, WT1, XDH, XIAP, YY1
